Paper: PMC7642923
Gene lists read by software from the paper's tables and supplementary files (Rummagene). Names were converted to human gene symbols, whatever the organism studied; row order is not kept.

Column: 4037.nxml--Gene
Caption: of the genes located between CALCR and ASB4 was compared between mice and humans (**Table 2**)  Biallelic and/or parental-origin-dependent expression of genes in the genomic region between CALCR and ASB4 in mice and humansCALCRM: embryonic brain (E15.5), adult brain (Brain-specific)GNGT1TFPI2M: placenta, yolk sac (E12.5 and 14.5)GNG11BET1COL1A2CASD1Bi: neonate (brain)SGCEP: adult (brain, heart, kidney)PEG10PPP1R9AMp: embryo (tongue), placenta, yolk sac & neonate (limb, tongue††)PON1Bi: Neonate (liver, lung)PON3PON2Bi: Neonate (all tested tissues)ASB4
Genes (9): ASB4, CASD1, COL1A2, PEG10, PON1, PON2, PON3, PPP1R9A, SGCE

Column: 4037.nxml--Unnamed_0
Genes (14): ASB4, BET1, CALCR, CASD1, COL1A2, GNG11, GNGT1, PEG10, PON1, PON2, PON3, PPP1R9A, SGCE, TFPI2
